Gene lists read by software from the paper's tables and supplementary files (Rummagene). Names were converted to human gene symbols, whatever the organism studied; row order is not kept.

Genes (24): ACSM2B CCDC144A CTRB2 GGTLC2 GSTM1 HYDIN IFI16 KANSL1 LCE1D MCTP2 NOTCH2 OR2T34 OR4C11 OR51A4 PDE4DIP PLIN4 PRB1 RHD RPS9 RUMY4 SIGLEC5 SSU72L5 UGT2B17 USP17L7
Column: gix091_supp.docx-8-Gene
Caption: Click here for additional data file

Paper: PMC5737730
